Paper: PMC6888383
Source: Rummagene, which extracts columns of genes from supplementary tables. Genes are given as human symbols even where the study used another organism, and not in the table's order.

Column: ijms-20-05572.nxml--NK_Cell_Receptor
Caption: to elucidate the function of HLA-F concentrate on the most frequent allelic variant HLA-F*01:01 (**Table 1**)  Identification methods of interaction between HLA-F and its cognate NK cell receptorsILT-2ILT-4KIR3DL2KIR2DS4KIR3DL1KIR3DS1
Genes (6): KIR2DS4, LILRB2, KIR3DL2, LILRB1, KIR3DS1, KIR3DL1
